Source: Rummagene, which extracts columns of genes from supplementary tables. Genes are given as human symbols even where the study used another organism, and not in the table's order.

Genes (5): ADAM28, CIRBP, RABL2B, RFX3, STOML3
Column: 1755-8794-2-21-S7.xls-Table_2-Unnamed_9
Caption: of genes in the GISTIC peak regions display CNA-specific expression patterns (Additional files 6, **7**)  Additional file 7Table 2: Recurrent Loss Regions. The table lists details regarding the significant regions of loss  Click here for file

Genes (445): ABCB9, ABHD17A, ABI2, ACAT2, ACTN4, ADAM28, ADAMDEC1, ADAP2, ADGRL1, ADNP2, AGPAT4, AKAP11, AKAP8, AKAP8L, ALG5, ALS2, ANAPC5, ANP32E, AP2B1, AP3D1, APH1A, ARL6IP4, ARNT, ARRDC4, ARSD, ARSL, ASF1B, ATMIN, ATP23, ATP6V1B2, BCAT1, BCL7A, BIN3, BMP1, BMPR2, BNIP2, BNIPL, BRD1, BRD10, BRD4, BSG, BTG1, BZW1, C12orf56, C19orf12, C19orf33, C19orf53, C1orf56, C8orf58, CACNA1A, CAND1, CASP10, CASP8, CATSPERG, CBARP, CC2D1A, CCAR2, CCDC92, CCL3, CCL4, CCL8, CCNA1, CCNE1, CCT2, CCT5, CDC37L1, CDK2AP1, CDK4, CDK5R1, CENPN, CERS2, CFD, CFLAR, CGNL1, CHMP7, CIRBP, CLIP1, CMIP, CNKSR3, CNN2, COG6, COPRS, CREB1, CRELD2, CRIPT, CSGALNACT1, CSNK1G2, CTDSP2, CTSS, CYP20A1, CYP27B1, DAP, DCLK1, DCN, DDX39A, DDX55, DENR, DIABLO, DLG5, DMAC1, DNAJB1, DOT1L, DYNLT1, DYRK1B, DYRK2, ECH1, EEA1, EEF1AKMT3, EGR3, EID2, EIF2B1, EIF3K, ELF1, ENSA, ENTPD4, EPCAM, EPHX3, EXOSC8, EYA2, EZR, FAM117B, FASTKD2, FASTKD3, FBL, FBXO17, FBXO27, FCGBP, FHIP2B, FOXN2, FOXO1, FRS2, FZD5, GADD45B, GAMT, GGNBP2, GINS2, GIPC1, GLIS3, GNG7, GOLPH3L, GPR160, GRIP1, GSE1, GTF2A2, GTF2H3, GTF2H5, HACL2, HDAC10, HIP1R, HMGA2, HORMAD1, HSDL1, HSPD1, HYCC2, IDH1, IGF1R, IGF2R, IL26, IL27RA, IL33, INTS10, JAK2, KANK1, KBTBD6, KCNK12, KCNMB4, KCTD18, KDM2B, KDM4C, KIAA0513, KLHL36, KMT5A, KNTC1, LEMD3, LHFPL6, LLPH, LMF2, LMNB2, LPL, LRFN1, LRIG3, LRPPRC, LRRC28, LRRC37B, LSM7, MAF, MAP3K4, MAP4K1, MAPK11, MAPK12, MARCHF6, MARCHF9, MARS2, MBD3, MBTPS1, MCTP2, MECOM, MED16, MED29, METTL1, METTL21A, MEX3D, MIDN, MIER2, MINDY2, MISP, MKNK2, MLYCD, MMP28, MOB3A, MON2, MPHOSPH6, MPHOSPH9, MRPL18, MRPL42, MRPS12, MRPS21, MRPS31, MSH2, MSH6, MTA3, MTRR, MXRA5, MYNN, MYO19, N4BP2L1, N4BP2L2, NAA16, NACC1, NBEA, NCOA3, NCOR2, NDUFB3, NDUFB7, NDUFS1, NEDD4, NEFM, NF1, NFIX, NFKBIB, NIF3L1, NLGN4X, NOTCH3, NPY1R, NSUN2, NUDT4, NUP107, OAZ1, OGFOD2, ORAI1, ORC2, OS9, OTUD7B, OTULIN, OTULINL, PAF1, PAK4, PALM, PARD6G, PDLIM2, PDS5B, PEX12, PHC3, PHYHIP, PI4KB, PIGB, PIGF, PIM3, PIP4K2C, PKN1, PLEKHF1, PLEKHG2, PLGRKT, PLPP2, PLPP6, PLXNB2, POGZ, POLR2E, POLR3A, POLR3D, POLRMT, POP4, PPM1B, PPM1H, PPP1R14A, PREPL, PRKCE, PRKCI, PRKX, PROSER1, PRPF3, PRUNE1, PSD3, PSMB4, PSMD4, PSMD8, PSMD9, PTGER1, PTPRD, PUDP, PUM3, R3HCC1, R3HDM4, RAB27A, RAB3IP, RAD51D, RANBP6, RCL1, REEP6, RFC3, RFFL, RFLNA, RFX1, RFX3, RFX5, RGCC, RHOBTB2, RHOF, RHOQ, RHOT1, RIC1, RNF111, RNF34, RPS15, RPS16, RSL24D1, RYR1, SAMD1, SAMD4B, SARS2, SBF1, SBNO2, SCAF8, SCNM1, SCO2, SEC62, SELENBP1, SERAC1, SETD1B, SETDB1, SF3A2, SF3B1, SF3B4, SGO2, SGTA, SH2D4A, SHANK3, SHC2, SIPA1L3, SIRT2, SKIL, SLC1A1, SLC25A15, SLC25A37, SLC35E3, SLC39A14, SLC39A3, SLTM, SMARCA2, SNRNP35, SNX9, SORBS3, SPART, SPATS2L, SPINT2, SRD5A1, SRGAP1, STK11, STRADB, STS, STX10, SUMO1, SUPT20H, SUPT5H, SUZ12, SV2A, SYNM, TADA2A, TAF15, TAF1C, TAFA5, TARS2, TCF12, TCP1, TECR, TENT4A, TFB1M, THADA, TIMM13, TIMM50, TMBIM4, TMED2, TMEM120B, TMEM181, TMEM237, TMEM242, TMEM98, TNFRSF10A, TNFRSF10B, TNFRSF10D, TRAK2, TRMT1, TSFM, TSLIG3C, TSPAN31, TTC23, TTC7A, UBE2N, UHRF2, UQCR11, UQCRFS1, VLDLR, VPS33A, VPS45, VPS72, WBP4, WDR12, WDR18, WFDC1, WIZ, WTAP, WWOX, XPO7, XPOT, YEATS4, YIF1B, YJU2B, ZBED4, ZCCHC8, ZDHHC7, ZFP36L2, ZMIZ1, ZMYND8, ZNF383, ZNF420, ZNF555, ZNF570, ZNF585A, ZNF607, ZNF664, ZNF687, ZNF77, ZNF793, ZNF875, ZNHIT3
Column: 1755-8794-2-21-S8.xls-Table_S3-Unnamed_2
Caption: genes in the GISTIC peak regions display CNA-specific expression patterns (Additional files 6, 7, **8**)  Additional file 8Table S3: Significant Expression Differences in CNAs. The table provides statistics for the copy-number-associated expression changes in each region of gain or loss  Click here for file

Paper: PMC2694826
